Paper: PMC9409560
Gene lists read by software from the paper's tables and supplementary files (Rummagene). Names were converted to human gene symbols, whatever the organism studied; row order is not kept.

Column: pone.0272428.s002.docx-0-Target
Caption: in DrugBank [16], we retrieved a total of 47 anti-epileptic drugs and 151 targets (**S2 Table**)  The target genes of anti-epileptic drugs.(DOCX)  Click here for additional data file
Genes (150): GABRG1, GLRA3, ABAT, GLRA1, NAAA, CHRNA4, P2RX4, GRIK3, CA1, CHRNA7, GRIN3B, SCN2B, CACNA1H, GABRQ, PPARG, GPX1, CA12, SCN9A, CHRNA1, SCN4A, KCNQ5, GABBR1, CA8, CA14, ADORA1, GRIK5, SCN11A, KCNQ2, CA9, GABRB1, SLC6A1, GRIA1, KCNH2, CA11, GRIA2, TRPA1, GRIN2C, SCN1B, CA5A, SCN7A, SCN3B, CAT, GABRA3, GRIK4, PTGS1, PTGS2, CACNA1S, CA6, ADRB1, CACNB2, GABRB3, HTR2A, CYP3A7, ACAT1, ACADSB, CYP1B1, OPRK1, CNR1, SCN5A, ALDH5A1, GABRA2, SCN10A, GRIN2B, CACNA1B, SCN8A, GABRB2, SCN3A, GRIK1, ADRA1A, CYP2D6, GRM5, GRIN2D, GABRE, GABRA1, CACNA2D1, CACNA1D, VDAC1, LDHB, GABRD, HTR1A, CA7, GPR12, LDHA, SCN4B, CYP17A1, CA4, HTR3A, CA2, GABRP, GABRG3, HDAC9, SCN1A, DRD2, TRPV2, OPRD1, CACNA1G, GLRB, CACNA1I, OGDH, CACNA1E, CA3, KCNQ4, SOD1, ADORA2A, HRH1, GPR18, GSR, DRD1, TRPV4, ADRA2A, CACNA1C, GRIK2, DRD5, TRPV3, HDAC2, CACNB4, TRPM8, CYP1A2, NR1I2, GABRG2, GABRA4, AANAT, CA13, HMGCR, PPARD, PPARA, GRIN3A, CACNA1A, NQO1, CNR2, MAOB, CACNB3, SV2A, GABRA6, CACNB1, KCNQ3, OPRM1, TRPV1, GPR55, GRIN1, CACNA2D2, MAOA, IDO1, GABRA5, SCN2A, CA10, CYP3A5, GRIN2A, CA5B, CACNA1F
